Paper: PMC12858551
Gene lists read by software from the paper's tables and supplementary files (Rummagene). Names were converted to human gene symbols, whatever the organism studied; row order is not kept.

Column: 10753_2025_2394_MOESM2_ESM.xlsx-Supplemental_File_2-887_commonly_upregulated_genes_from_GSE57065_GSE28750_and_GSE95233
Genes (876): DRC8 QPCT SNRPG TMEM167A VSTM1 RAB13 CREG1 ELL2 IL18RAP THOC7 SCPEP1 PPM1M RAB20 TXN TMED8 BIK GCLM KIF14 DEFA4 FAM89A DDAH2 MINDY2 SRPK1 BCL2A1 JMJD6 GNG5 ETS2 ACOT13 FCER1G CAMKK2 NARF BEX1 EXOC6 SRP19 STXBP2 TP53I3 UQCRQ FAM228B PLGRKT PTTG1 SPATA1 PLOD2 TMEM165 ANKS1A GM2A CD164 GALNT14 EXOSC4 TSHZ3 FLOT2 ZBED11 B4GALT5 GNG10 SMIM1 SLC25A24 SVIP SUCNR1 HAUS4 MYL6 COXFA4 SLC26A8 RGL4 NUDT4B TBPL1 ECHDC3 LYPLA1 RANBP9 GGH DEFA1 PIK3AP1 HMGB2 GMFB XRCC4 STOM COMMD8 UBA3 CEACAM6 HAT1 DBI WFDC1 SELENOT SERPINB10 PLAC8 ASPM PIK3CB EDEM3 SULT1B1 FHL2 CD55 ANXA1 VWA5A S100A9 STK3 IRAK4 SIGLEC5 TIPE3 ARL4A PGK1 CDK5RAP2 ADCY3 B3GNT2 CEACAM4 SLIRP PGS1 GPR84 SLC22A15 NDUFAF1 RRAGD ZDHHC19 JAK2 GRN CCDC71L HBQ1 DUSP3 SLC15A2 ANO10 CD177 MICU1 IL10RB GSKIP ATP13A3 OLAH PGD LDHA IGFBP7 AGTPBP1 GET1 IMPA2 GK3 BATF PIWIL4 HBD G0S2 SLC2A3 TREML1 IL1R1 SGTB GP1BB LILRB3 LTA4H FSD1L ACTR10 ZFYVE16 CKLF FBXL4 TRMT6 NEDD4 BRI3 ADGRG3 GASK1B GLA CPNE3 RAB5IF SKIL DNAJA1 IGSF6 PRKCD MGAM CHMP5 CAPG DPY19L3 ASPH NDUFB3 KIAA0930 PDCD10 SLC40A1 LNPK SLC9D1 OLFM4 DNASE1L1 CCPG1 NXT2 EIF4G3 ITGAM YOD1 IER3 RETN WASHC3 ANKRD9 TM6SF1 HK3 HCK SEPHS2 HSBP1 HJURP MICAL1 ARG1 FBXO30 TLR4 TAF13 SIPA1L2 PPBP TLR2 TCN1 HINT3 GBA1 S100P CD82 NRN1 TAX1BP1 RAB8B LTB4R GCA HSDL2 SIRPD FLVCR2 NDC80 LYRM1 FES GMNN GLRX2 TMX1 ZMAT2 ATP5PF MCU CEBPZOS STBD1 UBXN2B ZMPSTE24 MCEMP1 CRISP3 MEGF9 RSPH9 CD59 NME8 FBXW2 CPD CST7 SERPINB1 CEP55 HSD3B7 PROK2 GPR160 RHOT1 RPA4 IFNGR1 TWF1 CLEC4E GRAMD1A ACSL3 CSTA ATP8B4 BUB1B APMAP IL10 RNF144B RNF146 CTSG GLT1D1 TNFAIP6 CLEC5A PLBD1 SAT1 SLPI UBE2F HMMR ANXA3 XK PET100 SH3GLB1 UPB1 LAIR1 ATP5F1E DTL CPEB4 APH1B TMEM45A PDZD8 RPS27L GNAI3 LBR TSPO CDYL2 ZDHHC20 ELANE TSPAN2 BST1 KCNE1 RAB10 GNS POC1B CAMP MS4A6A WBP4 MSRA RNASE3 ERI1 PLP2 ZNF516 VSIG4 TOP2A SERPINB2 TIMP1 ANLN NLRC4 TPST1 AOC1 FGD4 SDHAF3 FOLR3 ATP11A CEBPD ADM ROGDI PSMC6 COQ2 NFKBIZ PSMA6 SORT1 CLIC4 SPTLC2 TMEM185B LSM1 FCGR1A CA2 PPP1R12A RCHY1 DCPH1 UBE2J1 KL CYSTM1 PFDN5 CR1 NOP10 SESTD1 BMX NAPG GPR42 COL17A1 CA4 GALNT4 IFT20 CYYR1 MCTP2 PCOLCE2 F8 GNA15 SAMSN1 SLC37A3 ERFE OSBPL9 MPP7 KCTD12 CR1L KCNJ15 C1QC MTHFD2 SLC11A1 SPTLC1 ABHD13 ZDHHC2 SIAH2 ADAM9 MYL9 GAS7 FHIP1B PPP1R3D ITPKC BCL6 PLSCR1 TIMM8B ENTPD1 SLC35A5 NQO2 RPL26L1 JDP2 SGMS2 KLHL8 FKBP5 MAP1LC3B CAPN3 VNN1 ZKSCAN7 SLC35A1 MRPL22 MMRN1 CLEC12B UPP1 RAP2C CLEC4D C1QA RALB FNDC3B MLKL SYCP2 TMEM170B PRKAA1 DHRS13 HACD4 NAT1 WSB2 TLR5 NDUFB1 NBN HDAC4 GCNT1 NCAPG CA1 AP3S1 SLC71A2 AIM2 RB1 MAP2K6 AZI2 GALNT1 LHFPL2 GJB6 PNPLA8 MTF1 C3AR1 SQOR KLHL2 ITGA2B EBLN2 NLRP12 OAT PSTPIP2 DNAJC3 CTSD HPGD IL4R PTX3 RP2 BLOC1S2 TSLIG1 NUSAP1 UBAP1 POMP KIF1B NAIP CHUK HOXA9 VBP1 MGST1 GSTO1 CLEC12A B3GNT8 RAB31 CCNA1 CHIT1 CD63 FAM20A WIPI1 FBXO6 ORM1 NUDT4 RTN3 CAB39 ANKRD55 CLIC2 FIG4 PROS1 LILRA6 SLC16A6 PRUNE2 NAMPT WSB1 ABCA13 RSL24D1 CLIC1 EMILIN2 SLC36A1 IFI27 ZDHHC3 BAG4 FPR1 CHCHD1 PRTN3 CCNE2 BIRC2 JKAMP MAPK14 TPM1 ALOX5AP LILRA3 SPPL2A MMP27 FERMT3 COX7A2 ALOX5 TRIM25 UBE2C FOXN2 KRCC1 LILRA5 SIGLEC9 ALCAM ATP6V1C1 CORO2A TIPARP SLC49A4 DHRS9 S100A12 SLC25A40 ROMO1 JUNB DPM1 GRB10 ETFDH CTSL KCNMA1 CNIH4 TLR8 LGALS1 AGFG1 F5 AGTRAP C1GALT1C1 CCDC126 FAM177A1 GNAQ PLA2G4A CRISP2 S100A8 PAPSS1 CTNNAL1 LCN2 MRPL13 ACER3 ARL6IP6 CHPT1 HIGD1A CEP170 DEPDC1 UGCG ZNF230 KREMEN1 CDADC1 PFKFB2 MS4A4A TIFA LTF RAD23B DRAM1 ELOC BLOC1S1 VNN2 GAPDH ADGRE1 SRGN HGF PCNX1 REPS2 CYP1B1 BIRC5 PRKAR2B RAP1GAP PADI4 NDUFA1 MS4A3 COPS5 PDGFC ENTPD7 TTK LIN7A TNFSF13B RAB24 CD24 C1RL KLF7 PAG1 AHSP ARB2A GSR CMTM4 TMLHE CSF2RA MYL6B CTSA ATG3 TMEM70 GOLGA1 GBE1 IDI1 SMIM3 GMFG CSGALNACT2 NFIL3 TRPM2 GGT1 GCNA NFE2 MCTP1 MERTK PTPN22 DYSF NRDC INHBA DYNLT1 PCLAF FGF13 STX11 ZNF281 RNASE2 MPO LIG4 RHOU GK CD58 SLCO4C1 OTULINL GADD45A EMC2 TTC32 TMTC1 GALNT3 CHCHD7 TMEM260 CASP3 FLOT1 GINS1 SYCP3 SOS2 DDIAS OMG CUTC HYCC2 TMEM120A MTX1 TNFSF10 ZNF222 LRG1 TOR4A ATP11B CLU MANSC1 SEC62 MMP8 SEMA4A CKS2 UHRF1 TRPS1 PCMT1 ASGR2 KIF3C APOBEC3B BNIP2 MSRB1 KLF5 GIN1 TLCD4 DSC2 B3GNT5 DLD LAMTOR1 IRAK3 PSMA4 MKNK1 CD163 NDST2 PSMA2 OPLAH BPI PLIN3 ITGA7 CEACAM8 TMCC2 MSRB2 FAM110B TDRD9 GALNT2 KIF5B CYP19A1 COLGALT1 ERLIN1 MMP9 PPIP5K2 TMT1B LAMTOR5 MFF FAR1 MAP3K20 SNX3 TPST2 ATP9A EAF2 NABP1 SLA PXK RGS18 TBC1D8 RPL22L1 SLC51A UQCRH SGO2 DLC1 HPSE CEBPE IL18R1 PRC1 MSRB3 AURKA RASGEF1A NSUN7 FPR2 VPS9D1 PNPLA1 CEBPA KIF11 CEACAM1 DACH1 HHEX FAR2 TPX2 SHOC1 CD274 IL1R2 RBBP8 GPR141 CCRL2 RNF13 SHOC2 LPCAT2 AIG1 PYGL ZWINT RRM2 PLD1 MSMO1 MSL3 FGFR1OP2 MMADHC IDNK TYW5 NUF2 GABARAPL2 ALPK1 EXT1 HP TMEM169 NCF4 AQP10 WDFY3 CLEC1B KIF15 CDC40 RAB32 BPGM LRRN1 VPS8 TRAPPC5 IL18 RBX1 C1QB LY96 FBXL5 NECAB1 GYG1 SLC36A4 SLC28A3 SLC22A4 STXBP5 CARD6 FLT3 ANKRD22 LPGAT1 TMOD3 MYO10 DPH3 CDC20 EMB S100A6 BCAT1 ZNF354A PAM INTS6 PHTF1 PRDM5 HIP1 ZNF106 RNF141 B4GALT4 TXNDC17 HMGB3 BAZ1A MYL12B THBS1 TYMS SPTSSA CAPZA2 ARRDC4 CKAP4 LACTB CDKN3 UBE2D1 KCNJ2 PFKFB3 KBTBD6 ROPN1L ITPRID2 ZNF438 ANAPC15 CDK1 KBTBD7 NMI VPS54 SIRPA CCNDBP1 METTL9 MARCO MBOAT2 BTBD10 PGM2 NXPE3 RNF11 CCNB1 CENPW CNEP1R1 BLM RB1CC1 CENPE VPS29 NAA38 TANK FCAR POR MEF2A SAP30 INSC OSCAR P2RX1 AP3B2 SOCS3 NUP58 IDH1 PDSS1 GLRX PPP4R2 RMI1 VAMP7 ADAMTS3 SDF2 STXBP3 ZUP1 DLGAP5 SLC38A2 SMPDL3A OSM EVI2A ACSL1 FHIP2A SLC68A1 DCP2 ARHGAP18 PLOD1 OLR1 UBL5 MAFG FEM1C SELP FGR RBMS1 KIF20A MAN1A1 SUB1 SLC2A14 TRIQK DHFR AQP9 DHCR7 SEC24A PRL DOK3 GPAT3 PIP4P2 ST6GALNAC3 FKBP9 PGLYRP1 CSGALNACT1 CDA RAB27A KIF4A CYB5R4 BAMBI DAAM2 ALPL

Column: 10753_2025_2394_MOESM3_ESM.xlsx-Supplemental_File_3-Unnamed_1
Genes (100): CENPE CTSG PCLAF HJURP UBE2C TYMS SGO2 JAK2 CD177 AURKA CEP55 DHFR GINS1 FPR2 DEFA1 CCNE2 MMP9 UBE2D1 KIF4A IL4R LY96 TLR4 S100A9 S100A12 CDKN3 KIF14 PTTG1 DEPDC1 HP TIMP1 IL18 DEFA4 OLFM4 BUB1B CD163 TNFSF13B MPO CENPW CASP3 RRM2 SELP FPR1 PADI4 SIRPA S100A8 FCGR1A CDK1 DTL TOP2A NUSAP1 TPX2 CDC20 GAPDH SLPI RETN PGLYRP1 TLR8 LTF ARG1 CEACAM8 TTK BIRC5 ANLN PRC1 CKS2 RNASE2 NDC80 CCNA1 HGF ASPM IL10 ANAPC15 ELANE RNASE3 KIF11 HMMR NCAPG NUF2 MMP8 CAMP DLGAP5 TLR5 BLM TLR2 PRTN3 KIF20A IL1R1 BPI GMNN CCRL2 ITGAM CCNB1 CD274 SOCS3 MS4A3 KIF15 ZWINT CHUK UHRF1 LCN2
